Paper: PMC12647551
Gene lists read by software from the paper's tables and supplementary files (Rummagene). Names were converted to human gene symbols, whatever the organism studied; row order is not kept.

Column: sj-xlsx-4-tam-10.1177_17588359251395920.xlsx-Sheet1-Unnamed_1
Genes (9): ATP9B, C1orf116, EHMT1, GPATCH2L, MCCC2, MINDY3, MYO1F, NOP58, RBM6
